Gene lists read by software from the paper's tables and supplementary files (Rummagene). Names were converted to human gene symbols, whatever the organism studied; row order is not kept.

Genes (845): KCNQ2 ABCG4 ATP6V1G2 SAXO4 FCGR2C PPP1R18 KRT12 CEACAM6 HOXD11 EDA PRKAR1B ZSCAN20 CPS1 LCE6A GRID1 PIGC KCNK17 ALOX15B PFAS LIF FYN H1-7 AADACL3 FABP3 TRIM36 CFH AKR7A3 FGF8 WDR81 MGAT3 CEP55 MEF2A ASMTL SPRR2G SLC38A6 MAPK8IP2 SPRR2E ARHGAP20 EVPL FAM107B ARSI TTLL10 BRMS1 DRG2 BCAR1 SEBOX TMED4 ETS1 MOB3A SPHKAP KRTAP9-4 OGFR CACTIN MAFA BAG4 ZNF273 CYSRT1 FAM186B CFL1 KLHL26 ZNF414 C5orf58 GART PTPN7 TRIM47 AAGAB GZMM MNT SLC6A19 GSTM5 ABHD16A LTK HPX CDKN1C FBN1 RAB27A PPEF1 PCDHA5 C3orf62 FGFR1OP2 SPOP ECSCR TSPAN14 ALDH3B1 CCDC126 CCDC112 PRKCZ MLC1 XPO1 FABP9 COIL NUDT6 KRT80 IMPDH1 ARMC10 SBSPON ZFYVE9 HOXC6 FAM3C SYNGR4 TBCD CDCA4 ARHGEF10 KRT18 USP37 ARTN TBCEL NIBAN2 PIK3R5 PSG6 ARHGEF28 SLC13A3 NUMB ST6GAL1 SCN2B TLE2 NUDT1 F3 NUP210L DIP2A THAP7 CRYZL1 IARS2 GH1 ANP32E ARSA GPAA1 ZNF695 RAB5C FZD4 MRFAP1 DEPDC5 SLC25A45 CDIN1 IGFL3 NSG1 SPRED2 AKT2 ANG CLDN1 PCDHB7 TUBA8 CENPN CMTM1 IPO13 EVI5L TOE1 SEMA4B KLHL5 PCID2 RCOR2 HDLBP NGEF PHGR1 SCOC CAMTA2 OR51A2 RASGEF1B FCN2 CDX1 ATP5PO GPM6B TNS2 SPIRE1 ARPC2 TNK2 NAB2 MOCS3 PAPPA PRKAB1 KIF4B NPSR1 ADIPOR1 CARTPT EIF5AL1 YPEL4 ACSL6 LBR HMGB2 TTYH1 CA10 REG3A MAGED4B PLCL2 DGKB OPTN SHISA6 DSG4 HOMER3 FKTN LST1 ALDH3A1 ABHD15 ECE2 RHOC PRR29 LGR6 C21orf58 ATP2B4 IRGQ NEIL2 NR2C2AP ITIH1 KCNMB3 AXDND1 SEPTIN8 SHD RPL32 ZNF74 TMEM242 GAL3ST1 C6 POR TMPRSS9 SMAD6 MB PRICKLE1 VPS9D1 TMPRSS2 KRT6C LRRC1 ZNF92 OAS2 TRAF1 NHERF2 ARHGEF18 SCAND1 CCNB1IP1 SUCLG2 LDLRAD2 CBR1 ZC3H6 NUP210 PALM2AKAP2 KLHL3 BMF GP9 TIAM1 ZFP64 SLC16A3 PRR5L ZNF311 ZFP57 VPS36 EDRF1 MNMIP1 DMXL2 POGLUT3 KIAA1217 CKAP4 SLC49A4 PHETA1 NR3C1 GSDME NHERF4 CXCR2 ILK DNAJC22 SMIM29 OR2M4 FNDC3B DUS2 CYFIP2 CDK6 UBE2S IQCF6 PLAT STUM ARL13A PPP1R8 LCK TTYH2 ATP6V1H WWOX PI3 CMTM3 SLC27A6 CCDC9 ADIPOR2 MPC2 GRAMD2B ATXN2L TSPAN4 SNX5 XAF1 GNA11 DLX3 SYBU FGF9 PCGF3 ADGRF3 ATP2A1 ATL1 RBBP8NL SIN3A UNC13A SLC1A5 DKK3 CNTLN QRICH2 MAP3K1 CARD16 LILRB5 TMEM259 FAM120C JDP2 PARP1 ST6GALNAC3 GFM2 RAB33B SAMD13 AIM2 BANF1 KRT78 TCP1 AP4M1 CCDC87 POLE3 GRK6 RPP21 KCNJ11 SP8 OR56A4 HSPB7 TP73 PLXNA4 ZNF185 TAS2R50 FBXO5 CACNA1G SNX21 MBD3L5 IGFALS RABL6 DLK2 BMP7 TRIM60 REN FOLR1 ZNF585B TM2D1 VASH2 CGREF1 MPZL2 MMP11 GJD3 ADCY6 RGL3 GLRX C19orf12 MAMSTR GABRA5 GRAMD1A BAG6 SLC35E4 GPR3 DCT LILRA4 MDFI CACNB2 ABHD11 DDX20 SUDS3 GJA5 MINDY1 DTD1 SLC29A1 GPX1 ACVR1B RBPMS SLC6A9 ANAPC11 SLCO2B1 OR7E24 LPAR3 KRCC1 PRRT4 THEMIS NDUFB2 OTX2 RASL12 TROAP IL1RN KLF1 SPINT1 BMP4 FKBP1B RRAD MAFF EXOSC9 KLK10 MAD1L1 USP5 PPA2 CHTF8 MAPK4 DSCAML1 ANKH ADO KCNK16 GON7 TRIM21 KLC2 GTF2H4 ZNF580 SNED1 VCF2 LYZL4 TMEM143 REG3G HSF4 ATP6V0D1 CLN6 PEG3 PPP1R27 CCL25 FDX1 SKIL OR13A1 DUSP10 CAMK2B NEK3 RNFT2 HDAC5 STK40 TCTN1 KCND3 ABI1 KCNS1 BRD9 S100A13 RASGRP3 AMN COL13A1 STX3 NFATC2IP BEND7 GATC ERBB2 ZNF438 BICD2 TNFSF4 ADAM15 ZNF407 KIFC3 ITM2A SGSM2 KXD1 MPIG6B ARHGEF1 FAM120B MSX2 NPAT CIPC WLS MARF1 ANXA9 AMPD2 ADAM29 SPAG6 BIRC3 MRPS33 SYNE2 UBE2QL1 HEBP2 GABRG3 NKD1 PITX3 AAAS CRMP1 CNIH2 SYT9 XAGE2 MANBAL GALNT9 OTUD5 UBE2E3 HCRT HS3ST4 EPB41L4B MFSD2B R3HCC1L LRFN1 HOXC12 FAM222A PANK2 PPP2R3B ENSA ITGA7 SMAD5 TRIM55 TMEM51 ASB12 MCM5 PIP5K1C TATDN3 BCAS4 TIMD4 OR51B5 DDAH2 CELA3A NUDT17 BIN1 RGR MIEF2 MIEN1 RELL2 ARID4A CNPY3 HDAC6 PRR19 FGF1 DCTPP1 SERPINA9 NUAK1 UBAP2 MARCHF8 HMGB3 SAMD9L HSD17B6 ACHE NOVA1 GET1 TMEM86B RSPH4A URM1 MKKS PRG4 KCTD6 FCER1A CTBP2 RRM2B TOM1L2 SPAG8 IGFLR1 SPIC NEDD4L TEAD2 IL17REL SMARCC2 DENND11 CC2D2A IRF7 ENHO SLCO1C1 ZNF331 SLC16A11 HOXB2 HAGH CRB3 PHLDB1 BPIFA2 SLC35G2 SMG7 KRTAP9-9 SNX33 P3H3 CCDC77 DERL3 VAC14 ZNF644 ITGB2 GHDC RGS12 PILRA CHIT1 TAS2R40 ZNF875 ART3 SIGLEC10 IKZF4 EZR ERI3 FAM124A BSX SPARC CD164 HLA-DMB PCDH19 ACTMAP ELK1 EEF1AKMT1 ERLIN1 FBLN2 HPCAL1 TTC39C EIF4ENIF1 NSMF CTF1 DCN PPP2R3A RFC4 SAG SLC12A5 LEP ITGAL TEX2 SGSM1 MAPKAPK2 NFIB PATZ1 PGM1 ZCWPW2 GAGE2C MFAP3L GUCA2A GAS6 PSTPIP1 CHFR KIAA1958 RNF121 UPF2 NLE1 ZNF385A NXPE3 WFDC3 PURG NIFK KIF2A MCRS1 MTUS2 LIMCH1 ADH6 DAZAP2 MRPL1 TTI2 CAPS RCCD1 RAB24 GLRX2 ZNF384 MIPOL1 ITGB3BP FXYD1 OLR1 PLPP2 CDK20 KRT79 LSM10 ALG8 GMPR SOX9 NAA40 SRPK3 DEFB123 EPHA2 VNN2 CAVIN2 DLX5 PRELP STMN1 CXCR1 RFX5 PLEKHG6 CD8A POLI TMUB2 FGGY OTUD6A RASSF8 VGLL4 EHMT2 KYAT3 TRAF4 IL13RA1 CRIM1 CTNND1 KIR2DL3 TJAP1 ADRM1 TMEM255A RNF38 C16orf89 COL1A1 FNTA CCR9 FMO3 AP2A1 RFX2 ZNF345 SPMIP9 HSPB9 SERGEF TBL1X MSLN OR14C36 CTBS GABBR1 LAMB1 ADAMTS8 CCDC169 ITGA3 OGN CASP1 WRAP53 CDHR1 PNLIPRP1 NPHP4 XYLB CC2D2B GSTM4 C1QTNF1 SYPL1 LIME1 NKX2-5 LEMD2 GCNT2 EHD3 UBE2J2 EHHADH AEBP1 OR13C5 C1orf94 OPN1MW2 UXT STAT2 CPT1B WWTR1 VSIR PAK2 IFI44 ZNF692 JRK SYT10 EYA1 TMCC1 KRTAP4-7 PIP5KL1 TNFSF13 CCM2L FAM131B PRKD2 N4BP2L2 ZNF511 PLBD2 RNF138 DPF1 CTRL NEU1 SZRD1 SPRR2A NUP62 CPSF7 ENG SEC13 PBRM1 CLPSL1 ZSCAN31 OPRM1 SAA1 RPL34 PRKCSH LHX2 STAMBP DNMT3A ABLIM2 EPN2 MCPH1 WDR46 FSCN2 SDK1 SSX2IP SLC2A4RG ZNF132 SSX4B PPP2R1B RPS27L TMEM230 MMP24 BTBD3 PLEKHA4 NME1 VLDLR RASSF7 MRPL55 SNX1 USP50 DDHD2 LYSET SPATA2L NDOR1 TP63 NNT DUSP15 ABCC2 MAS1 FXYD3 PTPN20 TPH1 PAX3 FZD6 AMMECR1L DBH CDHR5 RALYL GNAL MBD3L2 CPLX1 GAA EDDM3B FRS3 PRMT3 CLCN7 GPR137 R3HCC1 GEM SLC7A7 TMEM44 HACL2 KANSL1 RGS3 UBP1 TNFRSF6B BTN3A3 BEST2 TNK1 NPHS1 TFEB GPSM1 CELF4 HLA-DOA MTCH1 GLI1 ALOX5 ZNF678 CER1 PCDHGC3 ZNF519 HES7 MAX OR2C1 KRT9 MRPS24 FRG2B ATG13 SUPT5H MAP4K4 KRTAP12-3 RABL2B CEP170B RTN3 PRELID2 DKK1 FN1 NTRK3
Column: 1750-9378-9-23-S2.xls-H77_vs_Control_up-Unnamed_15
Caption: PTEN translocation, we contrasted changes in gene expression in HCV-infected hepatocytes (shown as H77-1, -**2**)  Additional file 2Differentially expressed genes in HCV infected vmr11 RNA transfected human hepatocytes  Click here for file

Genes (676): NDRG3 UBE4B PSMD11 LAMB2 TMEM268 VPS28 CHEK1 NBEA MRPL45 CCT3 HDAC9 RAVER1 CHORDC1 SERP1 COMMD7 CHST14 KIRREL3 GSTM1 OPRM1 VN1R2 FCHO2 PSMD13 PSMD9 METTL26 GPM6A GTF2E1 AFTPH ELF2 SLC33A1 ATP6V1A CYP2R1 GALNT7 TMEM47 ZCCHC13 STX16 H2BW2 IL11RA APPL1 SLC22A23 CYSTM1 YPEL1 GCLC ECE2 FOLR1 ETFB HERC4 U2AF1 NQO1 CLEC1B WDR37 RNF115 FAM229B PCDH1 CSTF2 TRIM58 TMPPE NLRP1 TMEM160 GAB1 LRTM2 H1-4 NTHL1 LRRC36 REPIN1 OSGEP KHDC4 LGALS8 THAP9 MBNL3 FAM25C GCNT1 ENPP2 CDK11A TRAK1 PNN PDE6B PAFAH1B1 TPO STAG1 CALCB BTF3L4 ISCU GSK3B PHRF1 NUDT7 NDUFA12 FIP1L1 EXOC7 WTAP UBE2A STAMBPL1 RAB37 DDIT3 PGM2L1 ILRUN UBE2E2 CDH4 UBFD1 NRG1 ELOVL6 HNRNPF PHF3 RPRD2 POP4 PANK1 SLC13A1 PXDNL DRAM1 NR6A1 AASDHPPT DYNLT1 ODF4 R3HDM2 AGFG1 MYEF2 ZNF558 TBC1D23 GNG8 GBE1 ARSJ FKBPL OIT3 ANXA4 TTC27 WDR3 GFM1 SYDE2 ANGPTL4 MAPKAP1 GYPB TONSL VPS4B TES NEK7 FRMPD2 SLC27A1 EIPR1 STAM UQCRC2 SPMIP7 HTR4 ELAVL4 NAA30 NEMP1 FAM25A FEZ1 PTPRN PON2 HDIP1 RFX3 LGR5 SLC6A20 KLC4 HRAS LGALS3 BTBD8 TPM1 GMPS LYRM9 SS18 CYP2S1 SIRPA FUT3 MFF MTMR10 HNRNPH3 TNPO2 DPH3 TPGS2 LIN52 PSMB5 SLC16A3 SLC25A25 SCHIP1 HOXD9 LIG3 TTC8 AEBP2 GYS1 YTHDF2 ACACA TMEM11 BDNF CGREF1 FOXF2 PSPC1 TALDO1 TNNT2 MTMR12 CIART SMYD2 ECD CEP104 ARRB2 MX1 LRRFIP1 RRM2 TM2D2 TRMT2B PDSS1 C2orf76 ANXA2 GPR137B SYT7 IRAK3 ABRACL TRIM16 PRR7 CANX TMEM179 HSPA4 FAM167A RSRC2 MSANTD4 RYBP NPC1L1 MAML3 GDI2 CZIB P2RY2 BAMBI NTRK3 UBXN2B PTPA SBDS LAX1 ANKRD33 GPHB5 CSN3 NOL4L DNAJC2 CTNNB1 ZNF493 EP400 ABL1 MRPS25 SAP30L DNAJC25 JKAMP TC2N DOK3 CTSA SMAD5 DNAI2 ADGRA1 ITPA SDHB BMP2 HSPA4L CNOT2 TPD52L2 PDLIM7 HNF4A STT3B CPLX2 ANKRD6 VCAN CREM ZNF146 MARK3 SLC25A12 PADI6 XRN2 FPR1 CHD1 DNAJC25-GNG10 QDPR NUP43 GPX1 GBF1 FICD MYD88 PTCD3 DPM3 AKAP10 SLFN14 FBXO32 NUCKS1 SPRYD7 LONRF3 PSMA8 GPR171 GCOM1 CFDP1 PRM1 TSTD1 SUV39H2 TMEM45A SETD3 CLDN12 HNRNPA2B1 WDR11 ME2 NUCLEOLIN DCAF4 VSIG2 GK TAS2R60 TSC22D1 IPPK OR9Q1 STX3 LRP8 FLT1 GGA3 CYP3A43 DHRS9 KRT222 RBFOX1 PCDHGC4 EDAR CACNG6 HSPA8 UPRT ETFDH SBSN MRPS30 FAM135B GAA METTL17 IKZF5 ATIC PMPCB RBM4B CTSZ NUMB SSBP1 NOP58 CKLF ARC PNCK CMSS1 DEK GSTA5 SULT1A1 SPG21 MUSK IL33R PCDH11X DMD NUDCD2 CCND3 PICALM PAK4 GALNT16 PROM2 KCNK17 TACO1 SRSF11 KLHL5 SIRT1 NRN1 ITPRID2 LCMT1 PTCH1 QKI UFC1 CHGB SLC27A5 KCNK7 BRI3 NUBPL PAPOLA TM7SF2 SOST CSNK1G3 MICB RASSF8 SULT1C2 CNEP1R1 TM2D3 TMEM44 OMA1 DGKZ MRPL47 PEBP1 CLNS1A TDRD3 CD300LG NSUN2 NRM RPL24 ELN SERPINB7 ZNF280D SLC11A2 HJV PNMA2 ARHGDIB KCNN1 AHI1 ICAM5 MORC1 C1orf185 VAMP8 MMAA MRPS9 SH2D7 SIL1 PLXDC2 MKNK1 ZMYM3 KIF11 DNAH9 PPFIA2 ABCC9 CTSB IFRD1 LANCL1 LMTK3 APLN TCEA1 PPP3CA MCPH1 BAG1 ZMAT2 DEFB134 SH3BP2 SP4 BLMH PYROXD2 ACRV1 LAT2 SLC22A3 MAP3K3 WDR43 DHCR24 MIER1 PRR23B ABCA12 HBD DIO1 NKRF RNF217 THEMIS2 RAPGEF4 JTB UCKL1 SERPINB6 RPS6KB1 CALD1 PAK1IP1 ANO6 FGF2 FOXQ1 SPTSSA REEP5 TLCD1 CWC27 CDK5 SYNGR1 INSYN2A TTLL10 GNG12 CYP3A4 SPINK1 CSTF3 LRRFIP2 CAPN7 IDH3B DPYSL3 HYI HEATR3 ASAH2B HNRNPH1 ERO1A NME2 UBP1 SSR3 BIRC6 BACE2 STXBP6 NAGS PTAR1 GRIN2C REEP1 KRAS CARD14 SLC1A3 ACTR8 DNAJC8 ZRANB3 LTO1 PRMT1 FAF2 MDFIC AFM TMCO1 CNOT8 BMP6 ATF2 PCLO ZFP90 ZNF622 ESR2 TMEM106B PCBD2 POLR2H C9orf57 ABRAXAS1 STAG2 SYF2 IPCEF1 TTYH2 CD9 CNNM4 ABCF1 SLC25A14 EIF5 YTHDF1 PARD3B CLPX ATRX MCL1 VAT1L COG5 UBL3 HTATSF1 COPG2 PRKD3 METAP2 LMAN2 MED8 DMAC2 RNF146 PDLIM1 ARPC2 API5 RAB3D RSU1 CYRIA SMCHD1 HIPK1 MAP4K1 IFT22 PLEKHO1 SCX KIF5B SEC22B HSP90AA1 GAS6 HTR2A TRMT6 NDFIP2 GMDS POLL MED26 TAF9B TMEM167B PDCD2 DMRT3 UBE2D2 DNAJC1 DDX1 DHRS4 CRYBG3 SLC31A1 POLRMT CPT1A STX4 GALNT8 TIMP4 ITGB1 HCFC2 ENTPD5 WDR45 SQLE NETO1 IER3 SEPTIN11 ATP12A ACAT2 UCK1 NAA10 SELENOP DERL2 MME RBBP9 ALDOB ITGA6 VIPR2 MED10 CSNK1A1 ATP1B3 LRRIQ3 IDH3G SEC11C IL25 CRISP2 FRRS1 YWHAZ TIPARP BCLAF1 HNRNPAB PANK3 STPG2 SLAMF1 H4C15 USP3 BTBD1 HAS2 NLRP3 DESI1 KITLG KCNMB2 HTR7 TMEM72 HBB LYRM7 PGAM4 KLRC2 IFT56 CSF2 PEF1 APBA3 COPRS IL6ST TRA2A TM9SF2 DOK5 GGT7 NLRP11 SEPTIN12 LSM11 SSR1 BAX EEF1D CEP170 CDV3 MCUR1 KLHDC10 GGCT ETHE1 PRSS21 METTL5 CCDC47 PALM3 KLF6 ITGB1BP1 PLEKHA3 NTAN1 RAB31 LGALSL CFAP57 POC1A PHLDB2 OR1I1 PRDX2 EIF1AD KLHL20 TBCK ARID3B PIBF1 GNG2 NOAZFP ADCYAP1 PLEKHG4 EPHA10 HPS5 AIFM1 CACNA1F BHLHA9 DHRS4L2 RABGGTA GAPDHS HABP2 MAP3K7 FKBP8 SATB1 DOP1B NDUFAF7 PNPLA8 SNX13 ZNF473 PKN2 USP53
Column: 1750-9378-9-23-S2.xls-H77_vs_Control_down-Unnamed_15

Genes (329): CDX1 HDAC2 LGR6 DLK2 SSX2IP FBN1 RAB27A NUP62 RFX2 VGLL4 PLIN1 SFTPA1 TAF2 FHL5 DNAI3 NOVA1 RCOR2 ITPKA PPP1R1C NKX2-5 GMPR SPATA31H1 FLYWCH1 FABP3 HS3ST4 VWA3A LYZL4 HSPB7 SLCO2B1 RNF138 OGN OSR1 NEIL2 CDH9 FSCN2 DOCK1 H1-7 NAV2 ZNF92 ZNF519 ANP32E ITGA7 PARP1 OR10C1 MAPKAPK2 PTPN20 FAM3C OR4K17 HTRA3 CTBS ADIPOR2 HACL2 RNF157 DNASE2 SAMD13 TCOF1 SUMF1 OR2C1 MAS1 OPN1MW2 ATP5MC1 PATZ1 SEBOX FABP9 SLX4 EVI5L SLC29A1 PCDHB14 CCNQ ICA1L CRIM1 PRELP MBOAT1 KLHL5 SH2B2 OR13C5 COL13A1 RPS27L COL1A1 SLC49A4 KANSL1 P3H3 DLX1 ECE2 SARM1 GAGE2C HAGH GAA HDLBP GDF1 CAB39 MARF1 EYA1 CLVS2 CLDN1 CFH PAK2 LCK DNAJC22 CTRL PADI2 TRIM60 SPG11 AIM2 TTYH1 C1orf210 NEK3 PID1 ZCCHC18 VLDLR OR2M4 FEM1C ITGAL PANK2 GPR153 NXPH4 ACVR1B DEPDC5 TAS2R50 GBP5 PREX2 MYOM3 POU2F2 TMED4 CES2 KYAT3 ECSCR RALYL TMPRSS2 PAK6 KLHL3 DBH ST6GAL1 PCDH19 CNIH2 CYBA ENG GSDME MAP3K1 TBXAS1 OSTN ANXA3 EFNA3 MRPL55 TEX2 SBSPON BRINP3 PPP6R3 AKAP12 EDA EXT2 OAS2 FBXL16 PIGC PGM1 SCN3A MRPS33 MRPL35 LPAR3 MIPOL1 CNGA3 FBXO5 LSM10 AKR7A3 GAGE7 KRT12 GXYLT2 MYB TGIF1 SLCO1C1 TTLL10 ESYT3 PPARD NOS3 BTBD16 NGEF DNMT3A OTOF SYNE2 SLC25A45 SMAD6 REG1A ADAMTSL2 ERI3 SPRED2 OR51A2 PIK3R5 GRK6 CARTPT STAT3 ZNF875 CCDC9 GALNT9 SLC16A3 ARHGAP20 STX3 ASPH DLX5 CST11 PLAT ATP11C CPLX1 TRPV4 RASL10B MAFF GSTM5 IL17B ZNF74 CNPY3 DLX3 BCLAF3 MMP11 ITM2A C21orf58 CCDC68 MFSD2B KRT9 CAMK2G CER1 POGZ KIAA1958 MRPS24 GAS6 ERCC1 PGPEP1L CPSF7 ADAMTS5 MED21 ERCC2 BRD9 BCAR1 ITIH1 LACTB2 UGT3A1 PABPC4 CUTA PNPLA6 LIPF TMEFF2 TTYH3 PRSS48 ADAM15 ZNF511 PBRM1 CAPRIN1 FCER1A PRRG1 C22orf23 DUSP9 KAZN PRR14 SPAG6 NPHS1 BMP7 CALY DDHD2 LEPR KRT6C RPL3L ARID4A CRYZL1 ARSA MYCT1 NFATC2IP SSX4B REN XAF1 AKNA TMEM255A PRR5L TMEM259 IARS2 MYBL1 DKK3 RNFT2 HOMER3 ACBD3 CRHR2 CHTF8 FAM222A HPX ATP6V0D1 THAP7 TP63 MAP3K5 MAGEA1 RASSF7 SNX33 SHISA6 GALNTL6 SLC35G2 SYBU RWDD4 CYP4A11 ZNF273 PRSS8 FBLN2 TMEM51 CACTIN TMTC1 BSX FMN2 LUM CACNA1G ARHGEF18 ARSI VAC14 RPL34 PPEF1 GATC LHX2 FZD4 TFRC DCHS2 CDY1B PRKD2 EDRF1 YPEL4 DBNL CCDC169 ITGBL1 PUF60 LLGL2 CCDC87 KLHL26 FGF8 RRAD SIGLEC10 HLA-DOA
Column: 1750-9378-9-23-S2.xls-mimic_vs_Control_up-Unnamed_15

Genes (359): CD300LG PARD3B REPIN1 KLHDC10 KCNMB2 CHGB FAM135B CADPS ERO1A CEP170 PSME4 HTATSF1 MX1 GCNT1 LGALS3 GYS1 ZMYM3 PRM1 NEK7 CDH4 CRISP2 IGFBP1 TTC21A AEBP2 JTB PRKD3 HOXD9 CDK11A AFTPH RIMS2 CYRIA LCMT1 ABCC9 CYP3A4 BAG5 TOM1 LRRC43 TRAF3IP3 BTN3A1 VIL1 RAB37 UBE4B RBM28 VCAN PRR23B HDAC9 SLC16A3 PSMD9 KLRG2 CHN2 SPRY2 TSC22D1 LGALSL SLC25A12 DNAJC2 GOT1 KRT222 DDRGK1 PHLDB2 UGT1A6 SLC41A3 CACNG6 NQO1 KLK2 TOMM6 SH2D7 H2BW2 LIG3 CEP104 MRPL45 MME C4BPA VSIG2 GGT7 DMRT3 SLC17A8 NUMB PRDM15 BHLHA9 FXYD3 P2RY2 NRM WDR43 WDCP HSPA4L NPHS2 DNAH9 SERPINB6 GBF1 HNRNPH3 GSTM1 WDR3 CNEP1R1 RCC2 CLDND1 SLC25A25 GPR171 WDR54 WDR1 RGS2 STAM CIART MIER1 FOXF2 ANKRD6 TMEM38A ISCU LOC391322 GAPDHS CHST1 RBPMS2 PYROXD2 MIEF1 SACK1G CALU CUX1 KIRREL3 NSF KCNK17 BMP2 CTSA GPM6A CHEK1 CLDN12 ZNF558 CTAGE1 NR6A1 ZNF582 RASA1 EP400 CALD1 TM9SF2 MS4A2 INSIG2 CPT1A UBP1 MOB4 HNF4A YWHAZ TRPV1 PLEKHA3 SMIM11 TIMP4 HDIP1 SPINK1 CHORDC1 TTYH2 DEK GFRA1 PDE4C GSK3B NANOS3 CDV3 VAT1L FIG4 ATF2 ABHD3 NBEA PCDH1 TYMP CLIP1 FICD RBBP9 SLC8A1 PPP3CA SMCHD1 INTS6 TPO METTL17 ECD ARID3B PCDHGC4 PCLO DOP1B CSRP3 LGR5 TMEM268 PROM2 MKNK1 ODR4 PHF3 NAA30 ARRB2 HJV PON2 SOCS1 SH3BGR ELOVL6 OPRPN ERP29 KIF26B EHBP1L1 RAB29 MTSS1 GNG2 RAB13 NETO1 ZFP90 PAAF1 DHRS4 SLC13A1 NFATC1 IL33R TBCK TIPARP GYPB CYP3A43 LGALS8 RFESD PTPA UBL3 KCNK7 AGFG1 SELENOP AGPAT5 TRA2A ANO6 MAMLD1 EIF5 ITGA6 SPDYA NEMP1 SPMIP7 GALNT8 C3orf52 PNN MMAA RTN4 ITGB1 LAT2 RPRD2 PRSS21 SLC6A20 RABGGTA PRKG2 RNF115 KDM5A BAMBI KBTBD11 ATP1B3 RAB31 ANXA8L1 MAPKAP1 SATB1 FAF2 LRRFIP1 ESR2 CSNK1G3 NR4A3 PTCD3 FGF2 BRI3 TRIM16 STON1 ANGPTL4 FEZ1 OR2W3 LRRFIP2 ACTR3B IL6ST NRN1 CGREF1 AKAP10 DOK3 LTO1 CCS EXOC7 C3orf70 STPG2 SERPINA1 TNPO2 SLC1A3 AMT WDR37 LRP8 GCLC ZRANB3 FEM1A AHR RFX3 MTMR6 ZMAT2 GCOM1 SLAMF1 RHBDL2 PRKACG CANX PDE6B PNPLA8 APLN HRH4 SERF1A CPLX2 SLC27A1 ETFDH CHST14 TPD52 CES5A CRYBG3 ACAT2 CCT3 EPHA10 DPYSL3 SYNE4 TMEM72 CSNK1A1 PLA2G4A LONRF3 SEPTIN12 SMAD5 PANK3 GRIN2C TPM1 YTHDF2 CSTF2 KITLG KRT72 SLC25A17 SEMA3A GPR137B MED10 FLT1 SPINK5 HAS2 RSRC2 FOLR1 RAB3D HTR4 LACRT LANCL1 SQLE C9orf57 DOK5 TMEM87B NDUFC2 ARHGDIB TMEM179 ITPRID2 MTMR10 GFM1 PAPOLB USP53 STAMBPL1 NSUN2 UCKL1 DNAAF1 MAPK6 SPRYD7 FAM25A PLEKHO1 ARSJ IFRD1 FAM25C NRG1 IDH3B SERP1 AFM TAF9B PBK
Column: 1750-9378-9-23-S2.xls-mimic_vs_Control_down-Unnamed_15

Paper: PMC4114100
